Paper: PMC12504091
Gene lists read by software from the paper's tables and supplementary files (Rummagene). Names were converted to human gene symbols, whatever the organism studied; row order is not kept.

Column: Supplementary_Tables.docx-0-ID
Genes (24): CAPSL, IHH, RIBC2, IL33R, DNAH12, OVGP1, PTHLH, EHF, AMH, CLEC2L, TNFAIP6, PRG4, LYZ, APOBEC4, HSD3B1, STAR, GPNMB, ADGB, FCAR, HSD17B1, PCDH11X, DNAH5, TEKT1, FOXJ1
